Paper: PMC12865586
Gene lists read by software from the paper's tables and supplementary files (Rummagene). Names were converted to human gene symbols, whatever the organism studied; row order is not kept.

Column: mmc3.xlsx-Sheet1-Correlation_coefficients_of_correlation_analysis_between_carbohydrate_metabolism-related_genes_and_key_volatile_compounds
Genes (17): AGL, AMY1A, BPGM, FBP2, GANC, GPI, GYG1, GYS1, LDHA, PGAM1, PGK2, PGM1, PGM2L1, PKLR, PYGM, TPI1, UGP2

Column: mmc4.xlsx-Sheet1-Correlation_coefficients_of_correlation_analysis_between_carbohydrate_metabolism-related_proteins_and_key_volatile_compounds
Genes (15): ALDH2, ALDOA, CS, ENO3, FBP2, GAPDH, GPI, GSK3A, LDHA, LDHB, PFKL, PFKM, PGK2, PGM1, PKLR
